Paper: PMC11006469
Source: Rummagene, which extracts columns of genes from supplementary tables. Genes are given as human symbols even where the study used another organism, and not in the table's order.

Column: aging-16-205671-s002.docx-0-Gene
Genes (236): GPX1 TYROBP HLA-DQA1 GZMH LYZ MS4A4A LDHA KLRB1 APOE HLA-DRA HLA-DQA2 CAVIN3 GNLY C1R CXCL2 TSC22D1 TIMP1 CIB1 LTB RARRES2 TM4SF1 CD68 CD3E LILRB4 CLU LGMN COX7A1 FOLR2 GPNMB CTSD S100A1 SKP1 FXYD2 KRT18 RNASET2 NPL GLUL PRDX2 GADD45B PRSS23 AIF1 PLAUR HLA-DMB CD74 MIF CTSH PKM MT1E GADD45G GSTA2 HLA-DRB1 NNMT GPR34 PSAP FCGR1A FABP7 CAPG PDZK1IP1 CPVL NKG7 RAC2 IL18 TPM2 CPM HLA-DMA HINT1 S100A10 IGFBP7 SLC1A3 H4C3 CKB CD83 FCGR2B BNIP3 VSIG4 CRIP1 AXL GZMB CMBL IL32 CRYAB HLA-DRB5 MSR1 C1QB ASAH1 FTL IFITM1 FCER1G RGS1 TPI1 IFITM3 CTSB PLD3 GPX3 CXCL14 DEPP1 NPC2 LY96 MAFB DSTN IGFBP3 CD2 CD24 ZNF90 CXCL16 NDRG1 MZT2A SEC61G SELENOP CALD1 CNN3 HLA-DPB1 GZMA C1QC AKR1B1 RETREG1 HLA-DPA1 ANXA4 SELENOM CYB5A SAT1 HMGN3 IER3 C1QA C2 AKR1C3 PPDPF IFITM2 HILPDA MFSD1 S100A13 LAPTM5 RNASE6 HMOX1 AKR1C1 CCL5 KCNMA1 C1orf162 GSTA1 ALDOA CCN1 BKGD PLAC8 LY86 FCGRT SPON2 ATP1B1 FUCA1 EGLN3 TPM1 NBEAL1 C19orf33 MGP ANGPTL4 HLA-DQB1 GNG11 COXFA4L2 MARCKS CAV1 GAPDH FN1 CD3D CCL3L3 OCIAD2 CST7 SLCO2B1 LY6E SMIM24 ENO1 IGFBP4 ACP5 TBCA OTOA SDS PDLIM1 TAGLN2 C12orf75 NAT8 LIPA C12orf57 ADAP2 BHMT TUBA4A NCOR2 PTGDS MS4A7 FHL1 COX7C CCL3 SDCBP LAIR1 FCGR3A COL6A2 CYSTM1 IFI30 BEX3 IL1B CTSS CXCL3 LGALS2 WFDC2 FCGR2A FSTL1 CALHM6 CD52 IGSF6 RNF130 CRIP2 CXCL8 NPM1 GRN CCND1 KRT8 CFD OLR1 MGST1 APP CD7 CREG1 APOC1 TREM2 IGFBP6 MS4A6A LGALS3 CTSL LDHB MYL9 CD163 RHOC KRT19 MIOX VIM CAV2 SPP1 SPARC CD14

Column: aging-16-205671-s003.pdf-0-GPX3
Genes (32): CIB1 NAT8 CD83 GSTA1 TSC22D1 PRSS23 C1R CXCL3 MIOX AKR1C1 CYSTM1 CYB5A GSTA2 COL6A2 BKGD NDRG1 SPON2 ATP1B1 CXCL8 ANXA4 CCND1 NBEAL1 CXCL2 PDZK1IP1 LGALS2 SMIM24 FXYD2 BHMT CD7 HMGN3 CMBL APP
